Paper: PMC8582148
Source: Rummagene, which extracts columns of genes from supplementary tables. Genes are given as human symbols even where the study used another organism, and not in the table's order.

Column: 12864_2021_8156_MOESM6_ESM.docx-0-Gene_name
Caption: by 40 cycles of denaturation at 95 °C for 5 s and annealing at **6**  Additional file 6: Table S6. Primer sequences used for qPCR in this study
Genes (10): CD19 CLK3 EXOC7 MS4A1 PPP1R10 RPL19 RPS24 TFDP2 TXLNA WNT4

Column: 12864_2021_Article_8156.nxml--Gene_name
Caption: The KEGG terms enriched in pathway categories for the comparison are shown in Table **3**  The KEGG pathways enriched in the comparisonABCA3ABCC1ABL2ACACAADIPOQADRA2BANKS1BANO2AP1S2ARHGEF11ARHGEF12ARRB1ATG7ATP2A3BCL2L13BMP4CA12CAMK2GCAMKK2CD19CLIP1CR2CXCR5DLG3DNMT3AEXOC7FAAHFARS2FLNBGAB2GBGT1GTF2IRD1ITGA7KCNMA1LPCAT1MAP 34-BMAP 4MAT2BMS4A1MTMR3NCOR2PARS2PARD3PKMYT1PGS1PIAS2PSAPPXNRPS24SMURF1ST3GAL3SYNGAP1SYVN1TCF7L2TFDP2THOC5TJP3TNFRSF13BTNXBULK1USP2WNT4
Genes (60): ABCA3 ABCC1 ABL2 ACACA ADIPOQ ADRA2B ANKS1B ANO2 AP1S2 ARHGEF11 ARHGEF12 ARRB1 ATG7 ATP2A3 BCL2L13 BMP4 CA12 CAMK2G CAMKK2 CD19 CLIP1 CR2 CXCR5 DLG3 DNMT3A EXOC7 FAAH FARS2 FLNB GAB2 GBGT1 GTF2IRD1 ITGA7 KCNMA1 LPCAT1 MAT2B MS4A1 MTMR3 NCOR2 PARD3 PARS2 PGS1 PIAS2 PKMYT1 PSAP PXN RPS24 SMURF1 ST3GAL3 SYNGAP1 SYVN1 TCF7L2 TFDP2 THOC5 TJP3 TNFRSF13B TNXB ULK1 USP2 WNT4
